Paper: PMC9575823
Gene lists read by software from the paper's tables and supplementary files (Rummagene). Names were converted to human gene symbols, whatever the organism studied; row order is not kept.

Column: medi-101-e31082.nxml--ID
Caption: 89 different genes, including 31 upregulated genes (Table 1) and 58 downregulated genes (Table **2**)  NIU corresponds to down-regulated differential genesNCR3CD7ZNF514SETD6MATKNKX3-1GZMKCOQ10ACXCR6EIF1AXNOGCLIC3EPHX2ABHD15FCGBPSH2D2ANR3C2GPX7KANSL1-AS1MAD1L1BEX5KIR2DS5TKTL1SERPINF1SELMLINC00339KIR3DL1BTBD11CD27KIR3DL3LRRN3NR1D2KIR2DS2MAN1C1TGFBR3ID3XISTCOLQCHI3L2UBASH3ACD160KLRC3DUSP2DUSP5JUPPOMZP3CEACAM21GSTM1CRTAMGSTM2KLRB1GPX3CD69LILRA3CDKN1CGPA33TSIXFAM118A
Genes (54): ABHD15, ABTB3, BEX5, CD160, CD27, CD69, CD7, CDKN1C, CEACAM21, CHI3L2, CLIC3, COLQ, COQ10A, CRTAM, CXCR6, DUSP2, DUSP5, EIF1AX, EPHX2, FCGBP, GPA33, GPX3, GPX7, GSTM1, GSTM2, GZMK, ID3, JUP, KIR2DS2, KIR2DS5, KIR3DL1, KIR3DL3, KLRB1, KLRC3, LILRA3, LRRN3, MAD1L1, MAN1C1, MATK, NCR3, NKX3-1, NOG, NR1D2, NR3C2, POMZP3, SELENOM, SERPINF1, SETD6, SH2D2A, SIRAL2, TGFBR3, TKTL1, UBASH3A, ZNF514
